Gene lists read by software from the paper's tables and supplementary files (Rummagene). Names were converted to human gene symbols, whatever the organism studied; row order is not kept.

Genes (12): FTO GCKR COBLL1 ADH1B TOR1B GPAM MTARC1 PTPRD APOE PNPLA2 MTTP TM6SF2
Column: mmc1.pdf-1-Unnamed_0; mmc2.pdf-5-Unnamed_0

Paper: PMC13677320
